Source: Rummagene, which extracts columns of genes from supplementary tables. Genes are given as human symbols even where the study used another organism, and not in the table's order.

Genes (6): IL6, MUC2, ACTB, TFF3, TJP1, IL18
Column: 12967_2025_Article_7493.nxml-Table_3-Primers

Paper: PMC12874773
